Paper: PMC9845291
Source: Rummagene, which extracts columns of genes from supplementary tables. Genes are given as human symbols even where the study used another organism, and not in the table's order.

Column: Table1.XLSX-Supplementary_Table_6-Training_set
Caption: Click here for additional data file
Genes (51): ABT1 ADARB2 ARB2A AREL1 ASTN1 BLTP1 CACNA1E CTTNBP2 CYP7B1 DAGLA DCDC1 DENND1A DENND1B DRD2 ELAVL2 ELAVL4 ESR2 FHIT GPX6 GRM5 HIVEP2 HTT LRFN5 LTBP3 MAD1L1 METTL9 MRPL46 OR11A1 PAX5 PCDH9 PIPOX RAB27B RBFOX1 RERE RNF103-CHMP3 RSRC1 RTN1 SAMD5 SEMA3E SEMA6D SGIP1 SHANK2 SHISA9 SLC12A5 SORCS3 SOX5 SPPL3 STK24 TCF4 TMEM161B TYR

Column: Table1.XLSX-Supplementary_Table_6-Validation_set
Caption: Click here for additional data file
Genes (10): ASTN2 B3GLCT CACNA2D1 DCC NPY PCLO SLC6A15 SPRY2 TLR4 TMEM106B
